Paper: PMC2654076
Gene lists read by software from the paper's tables and supplementary files (Rummagene). Names were converted to human gene symbols, whatever the organism studied; row order is not kept.

Column: pone.0004837.s003.xls-Sheet1-Genes_selected
Caption: the first set of genes, combining the comparative genomic information between human and pig (**Table S1**)  Positional Candidate Genes selected on SSC2 and SSC12.(0.08 MB XLS)  Click here for additional data file
Genes (68): RAB40B, METTL15, FBN3, MRGPRX3, HSD17B12, SLIT3, IL13, SPTBN2, CTSF, RFX1, ELF5, EHF, ADAMTS10, B4GALT7, PDE6G, RFNG, COL23A1, DEPDC7, PCYT2, PRDM6, TIMP2, CD44, BIRC5, LRP4, SERPINH1, BAIAP2, HSD11B1L, GPRC5C, SOX9, PAMR1, FADD, EVPL, CCDC40, RETN, SYNGR2, ADAMTS2, DCDC1, ADAMTS19, LOX, LIN7C, ARHGDIA, PYCR1, TEPSIN, CFL1, ACTN3, CELF1, COG1, RAC3, CSRP3, APIP, CANX, EFEMP2, P4HA3, MMRN1, FGFR4, RFXANK, PAX6, WT1, CARD14, TRAF6, RFX2, CALCA, TGFBI, TEAD1, ITGB4, GGA3, LONP1, CBX8
